Source: Rummagene, which extracts columns of genes from supplementary tables. Genes are given as human symbols even where the study used another organism, and not in the table's order.

Genes (15): ANKRD55, HBP1, IL2RA, IL2RB, JAK1, PTH1R, PTPN2, PTPN22, RNF215, RUNX1, STAT4, TYK2, UBE2L3, WDFY4, ZFP36L1
Column: v1.xml-Table_1-Locus_name

Genes (9): ATP8B2, CCR2, CCR5, ERAP2, ICAM3, IL10, PTPN2, RMI2, TRAF1
Column: v1.xml-Table_5-Gene

Genes (13): ATP8B2, CCR2, CCR5, ERAP2, ICAM3, IL2RA, IRF1, JAZF1, LNPEP, LTBR, RMI2, TIMMDC1, TRAF1
Column: v1.xml-Table_6-Gene

Genes (13): ATP8B2, CCR2, CCR5, ERAP2, ICAM3, IL10, IL2RA, IRF1, LNPEP, PTPN2, PTPN22, RMI2, TIMMDC1
Column: v1.xml-Table_7-Gene

Paper: PMC13796420
